Source: Rummagene, which extracts columns of genes from supplementary tables. Genes are given as human symbols even where the study used another organism, and not in the table's order.

Genes (42): JAK2, TAB1, EMSY, FADS1, ZNF365, ZMIZ1, PTPN2, ZFP36L1, PRDM1, LACC1, PLCL1, TMEM174, DNMT3A, ATG16L1, PTGER4, SMAD3, IL18RAP, NOD2, CREM, PTPN22, THADA, CDKAL1, SP140, BACH2, TNFSF11, IL23R, CCR6, YDJC, UBE2D1, NDFIP1, GCKR, ICOSLG, CPEB4, MTMR3, TAGAP, VAMP3, NKX2-3, RTEL1, DENND1B, IRGM, IL2RA, IL12B
Column: v1.xml-Table_1-Genes_of_interest

Paper: PMC3720692
